Gene lists read by software from the paper's tables and supplementary files (Rummagene). Names were converted to human gene symbols, whatever the organism studied; row order is not kept.

Genes (5): CCL20, CXCL8, IL18, IL6, TGFB1
Column: fmicb-10-01172.nxml--Target_gene
Caption: shorter than 110 bp, the final concentration used was 250 nM for each primer (**Table 1**)  Primers sequences and probes used in this studyIL8IL6IL18TGFB1CCL20β2-microglobulin

Paper: PMC6560176
